Paper: PMC6988188
Source: Rummagene, which extracts columns of genes from supplementary tables. Genes are given as human symbols even where the study used another organism, and not in the table's order.

Column: 40545_2019_Article_201.nxml--Group
Caption: Summary of respondents’ demographicsPI1PI2PI3PI4PI5PI6PI7CP1CP3CP4CP5CP6CP7PH1PH2PH3PH4PH5GP1GP2GP3GP4GP5
Genes (12): AGXT, CD36, GP2, GP5, GTPBP1, P4HTM, PI3, SERPINA1, SERPINA4, SERPINB1, SERPINB5, SERPINB6
